Paper: PMC12315138
Gene lists read by software from the paper's tables and supplementary files (Rummagene). Names were converted to human gene symbols, whatever the organism studied; row order is not kept.

Column: TNZR_55_2394128.nxml-Table_3-Gene_of_interest
Genes (7): CNTN6, CHRNA7, HDAC4, KDM6B, NRXN1, PLXNA4, DYRK1A

Column: TNZR_A_2394128_SM9470.xlsx-Sheet1-Gene_SV_locus
Genes (75): AVPR1A, AFF2, ASXL3, NRXN1, DSCAM, KDM6B, ASH1L, SCN9A, RBFOX1, SYT17, SHANK2, GTF2I, MYO9B, DLGAP2, GRIA1, DYRK1A, RIMS1, PHF8, SCN1A, CADM2, CDH22, TCF20, KDM5C, PTEN, HECTD4, TLK2, PHIP, DEPDC5, PPP1R3F, KAT6A, DPP10, SLC6A1, TRPC5, PLXNA4, CLIP1, NSD1, MEF2C, CNTN6, FEZF2, ARHGAP32, MACROD2, SMARCA4, TRIP12, LAMA1, FOXG1, SETBP1, AHDC1, SETD5, ARID1B, HECW2, PTPN11, P2RX5, CTNND2, MED13, CUL7, CNTN4, TANC2, SCN8A, CHD2, DMD, SHANK3, TRIO, KMT2A, CNTNAP4, PIK3CA, DNMT3A, NRXN3, CDK13, ADNP, ABCA13, SLITRK4, MYO5C, TOP3B, KMT2C, CHRNA7
